Gene lists read by software from the paper's tables and supplementary files (Rummagene). Names were converted to human gene symbols, whatever the organism studied; row order is not kept.

Genes (5): CD44, ALDH1A1, CXCR4, CD24, PROM1
Column: 12885_2014_Article_4892.nxml--Antigen_clone; 12885_2014_Article_4892.nxml--Unnamed_0
Caption: As shown in Table **4**  Correlations between CSC marker expressions in the NACRT group(+)CD24(-)CD44CD133CXCR4ALDH1

Paper: PMC4190289
